Paper: PMC9263609
Source: Rummagene, which extracts columns of genes from supplementary tables. Genes are given as human symbols even where the study used another organism, and not in the table's order.

Column: fvets-09-916625.nxml--Unnamed_0
Caption: CAPN1, CAST, and HAL in the LD muscle in finishing pigs are shown in **Table 9**  Effects of TTO supplementation on the genes expression of H-FABP, CAPN1, CAST, and HAL in Longissimus dorsi muscle in the finishing pigs (n = 6)SymbolH-FABPCAPN1CASTHAL
Genes (8): IGF1, FABP4, FABP3, CAPN1, GAPDH, MSTN, CAST, IGF2
